Source: Rummagene, which extracts columns of genes from supplementary tables. Genes are given as human symbols even where the study used another organism, and not in the table's order.

Genes (10): SHISA6, ITIH5, SLC6A13, SLC6A12, PTGDR2, ADARB2, COL4A3, SLC30A10, SLC19A1, P2RY14
Column: 12276_2026_1827_MOESM1_ESM.pdf-1-Transport_Pericytes

Genes (13): PRKG1, PRR16, EBF2, CD36, THY1, TGFBI, DOK6, BMP1, NREP, IL1RAPL1, PIEZO2, FAT1, TUSC3
Column: 12276_2026_1827_MOESM1_ESM.pdf-1-ECM_Pericytes

Genes (28): HLA-DRB1, CD53, ITGB2, AOAH, CD86, FCER1G, SLA, SAMSN1, SLC16A10, CSF2RA, ITGAX, SYK, RNF144B, PTPRC, VSIG4, FCGR3A, RBM47, MSR1, HLA-DQB1, C1QC, NLRP3, ADAM28, MS4A4A, DOCK2, LCP1, FYB1, PLEK, SLC11A1
Column: 12276_2026_1827_MOESM1_ESM.pdf-1-Interferon_Pericytes

Genes (8): DES, CNN1, MYOCD, LMOD1, PLN, NET1, MYH11, CSDC2
Column: 12276_2026_1827_MOESM1_ESM.pdf-1-SMCs

Genes (25): SGCD, CA12, FMOD, CXCL6, BICC1, OGN, THBS2, LTBP2, CLMP, COL11A1, POSTN, CLDN11, PDGFRA, FAP, ELN, SFRP2, GAS7, OMD, ROR2, SFRP4, PDPN, CYP1B1, GJA1, FLRT2, FBLN2
Column: 12276_2026_1827_MOESM1_ESM.pdf-1-FAP_Pericytes

Genes (33): DIAPH3, CCNA2, RRM2, PBK, PIMREG, CENPM, ANLN, AURKB, TK1, KIF14, CDCA8, NUSAP1, NUF2, UBE2C, TOP2A, KIF11, TPX2, SHCBP1, CEP55, ASPM, CKAP2L, DLGAP5, SGO1, KIF15, KIF18B, KIF23, GTSE1, SKA1, CCNB1, CDC20, KIF2C, CENPF, MAD2L1
Column: 12276_2026_1827_MOESM1_ESM.pdf-1-Proliferative_Pericytes

Paper: PMC13633274
